Gene lists read by software from the paper's tables and supplementary files (Rummagene). Names were converted to human gene symbols, whatever the organism studied; row order is not kept.

Genes (42): ADAM12 BGN CAPG CCN2 COL11A1 COL16A1 COL5A1 COL6A2 EFEMP2 FLNA FN1 FSTL3 GLIPR1 HTRA1 IGFBP3 INHBA ITGA5 LAMA3 LGALS1 LOXL1 LOXL2 LRRC15 MFAP5 MMP2 NID2 NT5E PLAUR PMEPA1 PVR QSOX1 RGS4 SERPINE1 SERPINE2 SFRP1 SLIT3 SPARC TGFB1 TIMP1 TIMP3 TPM1 TPM2 WIPF1
Column: nihpp-2024.07.02.601748v1.nxml-Table_1B-Symbol

Genes (42): APLP1 CALU CDH11 COL12A1 COL3A1 COL4A1 COL4A2 COL6A3 COLGALT1 CRLF1 CXCL8 DCN DKK1 EMP3 FBLN2 FBLN5 FSTL1 IGFBP2 IGFBP4 LUM MATN2 MYL9 NNMT NOTCH2 PCOLCE PDGFRB PDLIM4 PLOD2 PLOD3 PMP22 PRRX1 PTHLH SDC4 SLIT2 SPOCK1 SPP1 TGFBI THY1 TNFAIP3 TNFRSF11B VCAN VIM
Column: nihpp-2024.07.02.601748v1.nxml-Table_1B-Symbol_1

Genes (40): ABI3BP BASP1 BDNF BMP1 CADM1 CALD1 CAP2 CCN1 CD59 COL1A2 COL5A2 COPA DAB2 ECM1 FAP FBLN1 FBN1 FBN2 FERMT2 ID2 ITGA2 ITGAV ITGB1 ITGB5 JUN LAMA1 LAMC1 MCM7 MEST MGP MMP14 P3H1 PCOLCE2 PLOD1 PPIB SAT1 SERPINH1 TAGLN TFPI2 TGM2
Column: nihpp-2024.07.02.601748v1.nxml-Table_1B-Symbol_2

Genes (20): ABR AEBP1 BMP1 COL5A1 FGFR3 FLT4 FSCN1 LOXL2 LPCAT1 MBP MICALL2 MUC1 NFATC1 PKP2 PRSS8 RUNX1 SYNE1 TEAD1 TGFB1 TIAM1
Column: nihpp-2024.07.02.601748v1.nxml-Table_2-Gene_ID

Genes (19): BCL2L1 CDK14 CSK CTNNBIP1 EGFR HRAS KLF13 MAP3K4 MME NOTCH1 PKP3 PLXND1 PTPN14 SLC7A5 SYK TGFBR3 TGM2 TPD52L1 VSNL1
Column: nihpp-2024.07.02.601748v1.nxml-Table_2-Gene_ID_1

Genes (18): ALDH1A3 ANK3 BCL2 BMP7 COL5A2 ELF5 EML1 FGFR2 FXYD3 IGF1R ITGB4 JAG1 MET MSX2 NRP2 PLXNB1 SLC27A2 SPINT1
Column: nihpp-2024.07.02.601748v1.nxml-Table_2-Gene_ID_2

Paper: PMC11244995
